Paper: PMC8975889 (part 1 of 2)
Source: Rummagene, which extracts columns of genes from supplementary tables. Genes are given as human symbols even where the study used another organism, and not in the table's order.

Column: 41422_2022_615_MOESM19_ESM.xls-TFs_of_human-Ensembl_ID
Caption: representing sample-specific barcode whereas N standing for unique molecular identifiers (UMIs)) (Supplementary information, Table **S8**)  Supplementary information, Table S8
Genes (1528): ADNP, ADNP2, AEBP2, AFF1, AFF2, AFF3, AFF4, AHR, AIRE, ALX1, ALX3, ALX4, ANHX, ANKRD30A, AR, ARGFX, ARID1A, ARID1B, ARID2, ARID3A, ARID3B, ARID3C, ARID4A, ARID4B, ARID5A, ARID5B, ARNT, ARNT2, ARX, ASCL1, ASCL2, ASCL3, ASCL4, ASCL5, ASH1L, ATF1, ATF2, ATF3, ATF4, ATF5, ATF6, ATF6B, ATF7, ATF7-NPFF, ATOH1, ATOH7, ATOH8, BACH1, BACH2, BARHL1, BARHL2, BARX1, BARX2, BATF, BATF2, BATF3, BAZ2A, BAZ2B, BBX, BCL11A, BCL11B, BCL6, BCL6B, BCLAF1, BHLHA15, BHLHA9, BHLHE22, BHLHE23, BHLHE40, BHLHE41, BLZF1, BMAL1, BMAL2, BNC1, BNC2, BSX, CAMTA1, CAMTA2, CAPN15, CARF, CARHSP1, CASZ1, CBFB, CCDC169-SOHLH2, CDC5L, CDIP1, CDX1, CDX2, CDX4, CEBPA, CEBPB, CEBPD, CEBPE, CEBPG, CEBPZ, CERS3, CERS4, CERS5, CERS6, CIC, CIZ1, CLOCK, CNBP, CREB1, CREB3, CREB3L1, CREB3L2, CREB3L3, CREB3L4, CREB5, CREBL2, CREBZF, CREM, CRX, CSDC2, CSDE1, CTCF, CTCFL, CUX1, CUX2, DACH2, DBP, DBX1, DBX2, DDIT3, DEAF1, DLX1, DLX2, DLX3, DLX4, DLX5, DLX6, DMBX1, DMRT1, DMRT2, DMRT3, DMRTA1, DMRTA2, DMRTB1, DMRTC2, DMTF1, DNAJC1, DNAJC2, DPF2, DPRX, DRGX, DUX4, DUXA, E2F1, E2F2, E2F3, E2F4, E2F5, E2F6, E2F7, E2F8, E4F1, EBF1, EBF2, EBF3, EBF4, EGR1, EGR2, EGR3, EGR4, EHF, ELF1, ELF2, ELF3, ELF4, ELF5, ELK1, ELK3, ELK4, EMX1, EMX2, EN1, EN2, EOMES, EPAS1, ERF, ERG, ESR1, ESR2, ESRRA, ESRRB, ESRRG, ESX1, ETS1, ETS2, ETV1, ETV2, ETV3, ETV3L, ETV4, ETV5, ETV6, ETV7, EVX1, EVX2, FERD3L, FEV, FEZF1, FEZF2, FIGLA, FIZ1, FLI1, FOS, FOSB, FOSL1, FOSL2, FOXA1, FOXA2, FOXA3, FOXB1, FOXB2, FOXC1, FOXC2, FOXD1, FOXD2, FOXD3, FOXD4, FOXD4L1, FOXD4L3, FOXD4L4, FOXD4L5, FOXE1, FOXE3, FOXF1, FOXF2, FOXG1, FOXH1, FOXI1, FOXI2, FOXJ1, FOXJ2, FOXJ3, FOXK1, FOXK2, FOXL1, FOXL2, FOXM1, FOXN1, FOXN2, FOXN3, FOXN4, FOXO1, FOXO3, FOXO4, FOXO6, FOXP1, FOXP2, FOXP3, FOXP4, FOXQ1, FOXR1, FOXR2, FOXS1, FUBP1, GABPA, GABPB1, GATA1, GATA2, GATA3, GATA4, GATA5, GATA6, GATAD2A, GATAD2B, GBX1, GBX2, GCFC2, GCM1, GCM2, GFI1, GFI1B, GLI1, GLI2, GLI3, GLI4, GLIS1, GLIS2, GLIS3, GLMP, GMEB1, GMEB2, GON4L, GRHL1, GRHL2, GRHL3, GSC, GSC2, GSX1, GSX2, GTF2I, GTF2IRD1, GTF2IRD2, GTF2IRD2B, GTF3A, GZF1, HAND1, HAND2, HBP1, HDX, HELT, HES1, HES2, HES3, HES4, HES5, HES6, HES7, HESX1, HEY1, HEY2, HEYL, HHEX, HIC1, HIC2, HIF1A, HIF3A, HINFP, HIVEP1, HIVEP2, HIVEP3, HLF, HLX, HMBOX1, HMG20A, HMG20B, HMGA1, HMGA2, HMGB1, HMGB2, HMGB3, HMGB4, HMGN3, HMGXB3, HMGXB4, HMX1, HMX2, HMX3, HNF1A, HNF4A, HNF4G, HOXA1, HOXA10, HOXA11, HOXA13, HOXA2, HOXA3, HOXA4, HOXA5, HOXA6, HOXA7, HOXA9, HOXB1, HOXB13, HOXB2, HOXB3, HOXB4, HOXB5, HOXB6, HOXB7, HOXB8, HOXB9, HOXC10, HOXC11, HOXC12, HOXC13, HOXC4, HOXC5, HOXC6, HOXC8, HOXC9, HOXD1, HOXD10, HOXD11, HOXD12, HOXD13, HOXD3, HOXD4, HOXD8, HOXD9, HSF1, HSF2, HSF4, HSF5, HSFX1, HSFX2, HSFY1, HSFY2, ID1, ID2, ID3, ID4, IKZF1, IKZF2, IKZF3, IKZF4, IKZF5, INSM1, INSM2, IRF1, IRF2, IRF3, IRF4, IRF5, IRF6, IRF7, IRF8, IRF9, IRX1, IRX2, IRX3, IRX4, IRX5, IRX6, ISL1, ISL2, ISX, JARID2, JDP2, JUN, JUNB, JUND, KAT7, KDM5A, KDM5B, KDM5C, KDM5D, KLF1, KLF10, KLF11, KLF12, KLF13, KLF14, KLF15, KLF16, KLF17, KLF2, KLF3, KLF4, KLF5, KLF6, KLF7, KLF8, KLF9, KRABD5, L3MBTL1, L3MBTL4, LBX1, LBX2, LCOR, LCORL, LEF1, LEUTX, LHX2, LHX3, LHX4, LHX5, LHX6, LHX8, LHX9, LIN28A, LIN28B, LITAF, LMX1A, LMX1B, LYL1, LZTR1, MAEL, MAF, MAFA, MAFB, MAFF, MAFG, MAFK, MAX, MAZ, MBD1, MBD2, MBD3, MBD4, MECOM, MECP2, MEF2A, MEF2C, MEF2D, MEIOSIN, MEIS1, MEIS2, MEIS3, MEOX1, MEOX2, MESP1, MESP2, MGA, MIER1, MIER3, MITF, MIXL1, MKX, MLLT1, MLLT10, MLX, MLXIP, MLXIPL, MNT, MNX1, MSC, MSGN1, MSX1, MSX2, MTA1, MTA2, MTA3, MTF1, MXD1, MXD3, MXD4, MXI1, MYB, MYBL1, MYBL2, MYC, MYCL, MYCN, MYEF2, MYF5, MYF6, MYNN, MYOD1, MYOG, MYRF, MYRFL, MYSM1, MYT1, MYT1L, MZF1, NANOG, NCOR1, NCOR2, NEUROD1, NEUROD2, NEUROD4, NEUROD6, NEUROG1, NEUROG2, NEUROG3, NFAT5, NFATC1, NFATC2, NFATC3, NFATC4, NFE2, NFE2L1, NFE2L2, NFE2L3, NFIA, NFIB, NFIC, NFIL3, NFIX, NFKB1, NFKB2, NFRKB, NFX1, NFXL1, NFYA, NFYB, NFYC, NHLH1, NHLH2, NKRF, NKX1-1, NKX1-2, NKX2-1, NKX2-2, NKX2-3, NKX2-4, NKX2-5, NKX2-6, NKX2-8, NKX3-1, NKX3-2, NKX6-1, NKX6-2, NKX6-3, NME1-NME2, NOBOX, NOCT, NOTO, NPAS1, NPAS2, NPAS4, NR0B1, NR0B2, NR1D1, NR1D2, NR1H2, NR1H3, NR1H4, NR1I2, NR1I3, NR2C1, NR2C2, NR2E1, NR2F1, NR2F2, NR2F6, NR3C1, NR3C2, NR4A1, NR4A2, NR4A3, NR5A1, NR5A2, NR6A1, NRF1, NRL, NSD2, OLIG1, OLIG2, OLIG3, ONECUT1, ONECUT2, ONECUT3, OSR1, OSR2, OTP, OTX1, OTX2, OVOL1, OVOL2, OVOL3, PARP1, PATZ1, PAX1, PAX2, PAX3, PAX4, PAX5, PAX6, PAX7, PAX8, PAX9, PAXBP1, PBRM1, PBX1, PBX2, PBX3, PBX4, PDX1, PEG3, PGR, PHOX2A, PHOX2B, PIAS1, PIAS2, PIAS3, PIAS4, PITX1, PITX2, PITX3, PKNOX1, PKNOX2, PLAG1, PLAGL1, PLAGL2, PMS1, POU1F1, POU2F1, POU2F2, POU2F3, POU3F1, POU3F2, POU3F3, POU3F4, POU4F1, POU4F2, POU4F3, POU5F1, POU5F1B, POU5F2, POU6F1, POU6F2, PPARA, PPARD, PPARG, PRDM1, PRDM10, PRDM12, PRDM13, PRDM14, PRDM15, PRDM16, PRDM2, PRDM4, PRDM5, PRDM6, PRDM8, PRDM9, PREB, PROP1, PROX1, PROX2, PRRX1, PRRX2, PTF1A, PURA, PURB, RARA, RARB, RARG, RAX, RAX2, RBAK, RBPJ, RBPJL, RCOR1, RCOR2, RCOR3, REL, RELA, RELB, REPIN1, RERE, REST, RFX1, RFX2, RFX3, RFX4, RFX5, RFX6, RFX7, RFX8, RFXANK, RHOXF1, RHOXF2, RHOXF2B, RLF, RNF138, RORA, RORB, RORC, RREB1, RUNX1, RUNX2, RUNX3, RXRA, RXRB, RXRG, SALL1, SALL2, SALL3, SALL4, SATB1, SATB2, SCRT1, SCRT2, SCX, SETDB1, SETDB2, SHOX, SHOX2, SIM1, SIM2, SIX1, SIX2, SIX3, SIX4, SIX5, SIX6, SLC2A4RG, SMAD1, SMAD2, SMAD3, SMAD4, SMAD5, SMAD6, SMAD7, SMAD9, SMARCC1, SMARCC2, SMARCE1, SNAI1, SNAI2, SNAI3, SNAPC4, SOHLH1, SOHLH2, SOX1, SOX10, SOX11, SOX12, SOX13, SOX14, SOX15, SOX17, SOX18, SOX2, SOX21, SOX3, SOX30, SOX4, SOX5, SOX6, SOX7, SOX8, SOX9, SP1, SP100, SP110, SP140, SP140L, SP2, SP3, SP4, SP5, SP6, SP7, SP8, SP9, SPDEF, SPI1, SPIB, SPIC, SPZ1, SREBF1, SREBF2, SRF, SRY, SSRP1, ST18, STAT1, STAT2, STAT3, STAT4, STAT5A, STAT5B, STAT6, SUB1, TADA2B, TAL1, TAL2, TBP, TBR1, TBX1, TBX10, TBX15, TBX18, TBX19, TBX2, TBX20, TBX21, TBX22, TBX3, TBX4, TBX5, TBX6, TBXT, TCF12, TCF15, TCF19, TCF21, TCF23, TCF24, TCF25, TCF3, TCF4, TCF7, TCF7L1, TCF7L2, TCFL5, TEAD1, TEAD2, TEAD3, TEAD4, TEF, TERB1, TERF1, TERF2, TFAM, TFAP2A, TFAP2B, TFAP2C, TFAP2D, TFAP2E, TFAP4, TFCP2, TFCP2L1, TFDP1, TFDP2, TFDP3, TFE3, TFEB, TFEC, TGIF1, TGIF2, TGIF2LX, TGIF2LY, THAP1, THAP10, THAP11, THAP12, THAP2, THAP3, THAP4, THAP5, THAP6, THAP7, THAP8, THAP9, THRA, THRB, TLX1, TLX2, TLX3, TMF1, TOX, TOX2, TOX3, TOX4, TP53, TP63, TP73, TPRX1, TPRX2, TRERF1, TRPS1, TSC22D1, TSC22D2, TSC22D3, TSC22D4, TSHZ1, TSHZ2, TSHZ3, TTF1, TUB, TULP1, TULP2, TULP3, TULP4, TWIST1, TWIST2, UBP1, UBTF, UNCX, USF1, USF2, USF3, VAX1, VAX2, VDR, VENTX, VEZF1, VSX1, VSX2, WDHD1, WIZ, WT1, XBP1, YBX1, YBX2, YBX3, YEATS4, YY1, YY2, ZBED1, ZBED2, ZBED3, ZBED4, ZBED6, ZBTB1, ZBTB11, ZBTB12, ZBTB14, ZBTB16, ZBTB17, ZBTB18, ZBTB2, ZBTB20, ZBTB21, ZBTB24, ZBTB25, ZBTB26, ZBTB3, ZBTB32, ZBTB34, ZBTB35, ZBTB37, ZBTB38, ZBTB39, ZBTB4, ZBTB40, ZBTB41, ZBTB42, ZBTB43, ZBTB44, ZBTB45, ZBTB47, ZBTB48, ZBTB49, ZBTB6, ZBTB7A, ZBTB7B, ZBTB7C, ZBTB8A, ZBTB8B, ZEB1, ZEB2, ZFAT, ZFHX2, ZFHX3, ZFHX4, ZFP1, ZFP14, ZFP2, ZFP28, ZFP3, ZFP30, ZFP36L1, ZFP36L2, ZFP37, ZFP41, ZFP42, ZFP57, ZFP62, ZFP64, ZFP69, ZFP69B, ZFP82, ZFP90, ZFP91, ZFP92, ZFPM1, ZFX, ZFY, ZGLP1, ZHX1, ZHX2, ZHX3, ZIC1, ZIC2, ZIC3, ZIC4, ZIC5, ZIK1, ZIM2, ZIM3, ZKSCAN1, ZKSCAN2, ZKSCAN3, ZKSCAN4, ZKSCAN5, ZKSCAN7, ZKSCAN8, ZMIZ1, ZMIZ2, ZNF10, ZNF100, ZNF101, ZNF107, ZNF112, ZNF114, ZNF12, ZNF121, ZNF124, ZNF132, ZNF133, ZNF134, ZNF135, ZNF136, ZNF138, ZNF14, ZNF140, ZNF141, ZNF142, ZNF143, ZNF146, ZNF148, ZNF154, ZNF155, ZNF157, ZNF16, ZNF160, ZNF165, ZNF169, ZNF17, ZNF174, ZNF175, ZNF177, ZNF18, ZNF180, ZNF181, ZNF182, ZNF184, ZNF189, ZNF19, ZNF195, ZNF197, ZNF20, ZNF200, ZNF202, ZNF205, ZNF208, ZNF211, ZNF212, ZNF213, ZNF214, ZNF215, ZNF217, ZNF219, ZNF22, ZNF221, ZNF222, ZNF223, ZNF224, ZNF225, ZNF226, ZNF227, ZNF23, ZNF230, ZNF232, ZNF233, ZNF234, ZNF235, ZNF236, ZNF239, ZNF24, ZNF248, ZNF25, ZNF250, ZNF251, ZNF253, ZNF254, ZNF256, ZNF257, ZNF26, ZNF260, ZNF263, ZNF264, ZNF266, ZNF267, ZNF268, ZNF273, ZNF274, ZNF275, ZNF276, ZNF28, ZNF281, ZNF282, ZNF283, ZNF284, ZNF285, ZNF286A, ZNF287, ZNF292, ZNF296, ZNF3, ZNF30, ZNF300, ZNF302, ZNF304, ZNF311, ZNF317, ZNF319, ZNF32, ZNF320, ZNF322, ZNF324, ZNF324B, ZNF329, ZNF331, ZNF333, ZNF334, ZNF335, ZNF337, ZNF33A, ZNF33B, ZNF34, ZNF341, ZNF343, ZNF345, ZNF347, ZNF35, ZNF350, ZNF354A, ZNF354B, ZNF354C, ZNF358, ZNF362, ZNF366, ZNF367, ZNF37A, ZNF382, ZNF383, ZNF384, ZNF391, ZNF394, ZNF396, ZNF397, ZNF398, ZNF404, ZNF407, ZNF408, ZNF41, ZNF410, ZNF415, ZNF416, ZNF417, ZNF418, ZNF419, ZNF420, ZNF423, ZNF425, ZNF426, ZNF429, ZNF43, ZNF430, ZNF431, ZNF432, ZNF433, ZNF436, ZNF439, ZNF44, ZNF440, ZNF441, ZNF442, ZNF443, ZNF444, ZNF445, ZNF446, ZNF449, ZNF45, ZNF454, ZNF460, ZNF461, ZNF467, ZNF468, ZNF469, ZNF470, ZNF471, ZNF473, ZNF479, ZNF48, ZNF480, ZNF483, ZNF484, ZNF485, ZNF486, ZNF487, ZNF488, ZNF490, ZNF491, ZNF492, ZNF493, ZNF496, ZNF497, ZNF500, ZNF501, ZNF502, ZNF506, ZNF507, ZNF510, ZNF512, ZNF512B, ZNF513, ZNF514, ZNF516, ZNF517, ZNF519, ZNF521, ZNF524, ZNF525, ZNF526, ZNF527, ZNF528, ZNF529, ZNF530, ZNF532, ZNF534, ZNF536, ZNF540, ZNF541, ZNF543, ZNF544, ZNF546, ZNF547, ZNF548, ZNF549, ZNF550, ZNF551, ZNF552, ZNF554, ZNF555, ZNF556, ZNF557, ZNF558, ZNF559, ZNF559-ZNF177, ZNF560, ZNF561, ZNF562, ZNF563, ZNF564, ZNF565, ZNF566, ZNF567, ZNF568, ZNF569, ZNF57, ZNF570, ZNF571, ZNF572, ZNF573, ZNF574, ZNF575, ZNF576, ZNF577, ZNF578, ZNF579, ZNF580, ZNF581, ZNF582, ZNF583, ZNF584, ZNF585A, ZNF585B, ZNF586, ZNF587, ZNF587B, ZNF589, ZNF594, ZNF595, ZNF596, ZNF597, ZNF599, ZNF600, ZNF605, ZNF606, ZNF607, ZNF610, ZNF611, ZNF613, ZNF614, ZNF615, ZNF616, ZNF618, ZNF619, ZNF620, ZNF621, ZNF623, ZNF624, ZNF625, ZNF626, ZNF627, ZNF628, ZNF629, ZNF630, ZNF639, ZNF641, ZNF646, ZNF648, ZNF649, ZNF652, ZNF653, ZNF654, ZNF655, ZNF66, ZNF660, ZNF662, ZNF664, ZNF665, ZNF667, ZNF668, ZNF669, ZNF671, ZNF672, ZNF674, ZNF675, ZNF676, ZNF677, ZNF678, ZNF679, ZNF680, ZNF681, ZNF682, ZNF683, ZNF684, ZNF687, ZNF688, ZNF689, ZNF69, ZNF691, ZNF692, ZNF695, ZNF696, ZNF697, ZNF699, ZNF7, ZNF70, ZNF700, ZNF701, ZNF705A, ZNF705B, ZNF705D, ZNF705G, ZNF707, ZNF708, ZNF709, ZNF71, ZNF710, ZNF711, ZNF713, ZNF714, ZNF716, ZNF717, ZNF721, ZNF724, ZNF726, ZNF728, ZNF729, ZNF730, ZNF732, ZNF736, ZNF737, ZNF74, ZNF740, ZNF746, ZNF747, ZNF749, ZNF75A, ZNF75D, ZNF76, ZNF763, ZNF764, ZNF765, ZNF766, ZNF768, ZNF77, ZNF770, ZNF771, ZNF772, ZNF773, ZNF774, ZNF775, ZNF776, ZNF777, ZNF778, ZNF780A, ZNF780B, ZNF782, ZNF783, ZNF784, ZNF785, ZNF786, ZNF787, ZNF789, ZNF79, ZNF790, ZNF791, ZNF792, ZNF793, ZNF799, ZNF80, ZNF800, ZNF805, ZNF808, ZNF81, ZNF813, ZNF814, ZNF816, ZNF823, ZNF827, ZNF829, ZNF83, ZNF831, ZNF835, ZNF836, ZNF837, ZNF84, ZNF841, ZNF844, ZNF845, ZNF846, ZNF85, ZNF850, ZNF852, ZNF853, ZNF860, ZNF865, ZNF875, ZNF878, ZNF879, ZNF880, ZNF891, ZNF90, ZNF91, ZNF92, ZNF93, ZNF98, ZNF99, ZSCAN1, ZSCAN10, ZSCAN12, ZSCAN16, ZSCAN18, ZSCAN2, ZSCAN20, ZSCAN21, ZSCAN22, ZSCAN23, ZSCAN25, ZSCAN29, ZSCAN30, ZSCAN31, ZSCAN32, ZSCAN4, ZSCAN5A, ZSCAN5B, ZSCAN5C, ZSCAN9, ZXDA, ZXDB, ZXDC, ZZZ3

Column: 41422_2022_615_MOESM19_ESM.xls-TFs_of_human-Gene_Symbol
Caption: representing sample-specific barcode whereas N standing for unique molecular identifiers (UMIs)) (Supplementary information, Table **S8**)  Supplementary information, Table S8
Genes (1534): ADNP, ADNP2, AEBP2, AFF1, AFF2, AFF3, AFF4, AHR, AIRE, ALX1, ALX3, ALX4, ANHX, ANKRD30A, AR, ARGFX, ARID1A, ARID1B, ARID2, ARID3A, ARID3B, ARID3C, ARID4A, ARID4B, ARID5A, ARID5B, ARNT, ARNT2, ARX, ASCL1, ASCL2, ASCL3, ASCL4, ASCL5, ASH1L, ATF1, ATF2, ATF3, ATF4, ATF5, ATF6, ATF6B, ATF7, ATOH1, ATOH7, ATOH8, BACH1, BACH2, BARHL1, BARHL2, BARX1, BARX2, BATF, BATF2, BATF3, BAZ2A, BAZ2B, BBX, BCL11A, BCL11B, BCL6, BCL6B, BCLAF1, BHLHA15, BHLHA9, BHLHE22, BHLHE23, BHLHE40, BHLHE41, BLZF1, BMAL1, BMAL2, BNC1, BNC2, BORCS8-MEF2B, BSX, CAMTA1, CAMTA2, CAPN15, CARF, CARHSP1, CASZ1, CBFB, CCDC169-SOHLH2, CDC5L, CDIP1, CDX1, CDX2, CDX4, CEBPA, CEBPB, CEBPD, CEBPE, CEBPG, CEBPZ, CERS3, CERS4, CERS5, CERS6, CIC, CIZ1, CLOCK, CNBP, CREB1, CREB3, CREB3L1, CREB3L2, CREB3L3, CREB3L4, CREB5, CREBL2, CREBZF, CREM, CRX, CSDC2, CSDE1, CTCF, CTCFL, CUX1, CUX2, DACH1, DACH2, DBP, DBX1, DBX2, DDIT3, DEAF1, DLX1, DLX2, DLX3, DLX4, DLX5, DLX6, DMBX1, DMRT1, DMRT2, DMRT3, DMRTA1, DMRTA2, DMRTB1, DMRTC2, DMTF1, DNAJC1, DNAJC2, DPF2, DPRX, DRGX, DUXA, E2F1, E2F2, E2F3, E2F4, E2F5, E2F6, E2F7, E2F8, E4F1, EBF1, EBF2, EBF3, EBF4, EGR1, EGR2, EGR3, EGR4, EHF, ELF1, ELF2, ELF3, ELF4, ELF5, ELK1, ELK3, ELK4, EMX1, EMX2, EN1, EN2, EOMES, EPAS1, ERF, ERG, ESR1, ESR2, ESRRA, ESRRB, ESRRG, ESX1, ETS1, ETS2, ETV1, ETV2, ETV3, ETV3L, ETV4, ETV5, ETV6, ETV7, EVX1, EVX2, FERD3L, FEV, FEZF1, FEZF2, FIGLA, FIZ1, FLI1, FOS, FOSB, FOSL1, FOSL2, FOXA1, FOXA2, FOXA3, FOXB1, FOXB2, FOXC1, FOXC2, FOXD1, FOXD2, FOXD3, FOXD4, FOXD4L1, FOXD4L3, FOXD4L4, FOXD4L5, FOXD4L6, FOXE1, FOXE3, FOXF1, FOXF2, FOXG1, FOXH1, FOXI1, FOXI2, FOXJ1, FOXJ2, FOXJ3, FOXK1, FOXK2, FOXL1, FOXL2, FOXM1, FOXN1, FOXN2, FOXN3, FOXN4, FOXO1, FOXO3, FOXO4, FOXO6, FOXP1, FOXP2, FOXP3, FOXP4, FOXQ1, FOXR1, FOXR2, FOXS1, FUBP1, GABPA, GABPB1, GATA1, GATA2, GATA3, GATA4, GATA5, GATA6, GATAD2A, GATAD2B, GBX1, GBX2, GCFC2, GCM1, GCM2, GFI1, GFI1B, GLI1, GLI2, GLI3, GLI4, GLIS1, GLIS2, GLIS3, GLMP, GMEB1, GMEB2, GON4L, GRHL1, GRHL2, GRHL3, GSC, GSC2, GSX1, GSX2, GTF2I, GTF2IRD1, GTF2IRD2, GTF2IRD2B, GTF3A, GZF1, HAND1, HAND2, HBP1, HDX, HELT, HES1, HES2, HES3, HES4, HES5, HES6, HES7, HESX1, HEY1, HEY2, HEYL, HHEX, HIC1, HIC2, HIF1A, HIF3A, HINFP, HIVEP1, HIVEP2, HIVEP3, HLF, HLX, HMBOX1, HMG20A, HMG20B, HMGA1, HMGA2, HMGB1, HMGB2, HMGB3, HMGB4, HMGN3, HMGXB3, HMGXB4, HMX1, HMX2, HMX3, HNF1A, HNF1B, HNF4A, HNF4G, HOMEZ, HOXA1, HOXA10, HOXA11, HOXA13, HOXA2, HOXA3, HOXA4, HOXA5, HOXA6, HOXA7, HOXA9, HOXB1, HOXB13, HOXB2, HOXB3, HOXB4, HOXB5, HOXB6, HOXB7, HOXB8, HOXB9, HOXC10, HOXC11, HOXC12, HOXC13, HOXC4, HOXC5, HOXC6, HOXC8, HOXC9, HOXD1, HOXD10, HOXD11, HOXD12, HOXD13, HOXD3, HOXD4, HOXD8, HOXD9, HSF1, HSF2, HSF4, HSF5, HSFX1, HSFX2, HSFY1, HSFY2, ID1, ID2, ID3, ID4, IKZF1, IKZF2, IKZF3, IKZF4, IKZF5, INSM1, INSM2, IRF1, IRF2, IRF3, IRF4, IRF5, IRF6, IRF7, IRF8, IRF9, IRX1, IRX2, IRX3, IRX4, IRX5, IRX6, ISL1, ISL2, ISX, JARID2, JDP2, JUN, JUNB, JUND, KAT7, KDM5A, KDM5B, KDM5C, KDM5D, KLF1, KLF10, KLF11, KLF12, KLF13, KLF14, KLF15, KLF16, KLF17, KLF2, KLF3, KLF4, KLF5, KLF6, KLF7, KLF8, KLF9, KRABD5, L3MBTL1, L3MBTL4, LBX1, LBX2, LCOR, LCORL, LEF1, LEUTX, LHX1, LHX2, LHX3, LHX4, LHX5, LHX6, LHX8, LHX9, LIN28A, LIN28B, LITAF, LMX1A, LMX1B, LYL1, LZTR1, MAEL, MAF, MAFA, MAFB, MAFF, MAFG, MAFK, MAX, MAZ, MBD1, MBD2, MBD3, MBD4, MECOM, MECP2, MEF2A, MEF2B, MEF2C, MEF2D, MEIOSIN, MEIS1, MEIS2, MEIS3, MEOX1, MEOX2, MESP1, MESP2, MGA, MIER1, MIER3, MITF, MIXL1, MKX, MLLT1, MLLT10, MLX, MLXIP, MLXIPL, MNT, MNX1, MSC, MSGN1, MSX1, MSX2, MTA1, MTA2, MTA3, MTF1, MXD1, MXD3, MXD4, MXI1, MYB, MYBL1, MYBL2, MYC, MYCL, MYCN, MYEF2, MYF5, MYF6, MYNN, MYOD1, MYOG, MYRF, MYSM1, MYT1, MYT1L, MZF1, NANOG, NCOR1, NCOR2, NEUROD1, NEUROD2, NEUROD4, NEUROD6, NEUROG1, NEUROG2, NEUROG3, NFAT5, NFATC1, NFATC2, NFATC3, NFATC4, NFE2, NFE2L1, NFE2L2, NFE2L3, NFIA, NFIB, NFIC, NFIL3, NFIX, NFKB1, NFKB2, NFRKB, NFX1, NFXL1, NFYA, NFYB, NFYC, NHLH1, NHLH2, NKRF, NKX1-2, NKX2-1, NKX2-2, NKX2-3, NKX2-4, NKX2-5, NKX2-6, NKX2-8, NKX3-1, NKX3-2, NKX6-1, NKX6-2, NKX6-3, NME2, NOBOX, NOCT, NOTO, NPAS1, NPAS2, NPAS4, NR0B1, NR0B2, NR1D1, NR1D2, NR1H2, NR1H3, NR1H4, NR1I2, NR1I3, NR2C1, NR2C2, NR2E1, NR2F1, NR2F2, NR2F6, NR3C1, NR3C2, NR4A1, NR4A2, NR4A3, NR5A1, NR5A2, NR6A1, NRF1, NRL, NSD2, OLIG1, OLIG2, OLIG3, ONECUT1, ONECUT2, ONECUT3, OSR1, OSR2, OTP, OTX1, OTX2, OVOL1, OVOL2, OVOL3, PARP1, PATZ1, PAX1, PAX2, PAX3, PAX4, PAX5, PAX6, PAX7, PAX8, PAX9, PAXBP1, PBRM1, PBX1, PBX2, PBX3, PBX4, PDX1, PEG3, PGR, PHOX2A, PHOX2B, PIAS1, PIAS2, PIAS3, PIAS4, PITX1, PITX2, PITX3, PKNOX1, PKNOX2, PLAG1, PLAGL1, PLAGL2, PMS1, POU1F1, POU2F1, POU2F2, POU2F3, POU3F1, POU3F2, POU3F3, POU3F4, POU4F1, POU4F2, POU4F3, POU5F1, POU5F1B, POU5F2, POU6F1, POU6F2, PPARA, PPARD, PPARG, PRDM1, PRDM10, PRDM12, PRDM13, PRDM14, PRDM15, PRDM16, PRDM2, PRDM4, PRDM5, PRDM6, PRDM8, PRDM9, PREB, PROP1, PROX1, PROX2, PRRX1, PRRX2, PTF1A, PURA, PURB, RARA, RARB, RARG, RAX, RAX2, RBAK, RBPJ, RBPJL, RCOR1, RCOR2, RCOR3, REL, RELA, RELB, REPIN1, RERE, REST, RFX1, RFX2, RFX3, RFX4, RFX5, RFX6, RFX7, RFX8, RFXANK, RHOXF1, RHOXF2, RHOXF2B, RLF, RNF138, RORA, RORB, RORC, RREB1, RUNX1, RUNX2, RUNX3, RXRA, RXRB, RXRG, SALL1, SALL2, SALL3, SALL4, SATB1, SATB2, SCRT1, SCRT2, SCX, SEBOX, SETDB1, SETDB2, SHOX, SHOX2, SIM1, SIM2, SIX1, SIX2, SIX3, SIX4, SIX5, SIX6, SLC2A4RG, SMAD1, SMAD2, SMAD3, SMAD4, SMAD5, SMAD6, SMAD7, SMAD9, SMARCC1, SMARCC2, SMARCE1, SNAI1, SNAI2, SNAI3, SNAPC4, SOHLH1, SOHLH2, SOX1, SOX10, SOX11, SOX12, SOX13, SOX14, SOX15, SOX17, SOX18, SOX2, SOX21, SOX3, SOX30, SOX4, SOX5, SOX6, SOX7, SOX8, SOX9, SP1, SP100, SP110, SP140, SP140L, SP2, SP3, SP4, SP5, SP6, SP7, SP8, SP9, SPDEF, SPI1, SPIB, SPIC, SPZ1, SREBF1, SREBF2, SRF, SRY, SSRP1, ST18, STAT1, STAT2, STAT3, STAT4, STAT5A, STAT5B, STAT6, SUB1, TADA2A, TADA2B, TAL1, TAL2, TBP, TBR1, TBX1, TBX10, TBX15, TBX18, TBX19, TBX2, TBX20, TBX21, TBX22, TBX3, TBX4, TBX5, TBX6, TBXT, TCF12, TCF15, TCF19, TCF21, TCF23, TCF24, TCF25, TCF3, TCF4, TCF7, TCF7L1, TCF7L2, TCFL5, TEAD1, TEAD2, TEAD3, TEAD4, TEF, TERB1, TERF1, TERF2, TFAM, TFAP2A, TFAP2B, TFAP2C, TFAP2D, TFAP2E, TFAP4, TFCP2, TFCP2L1, TFDP1, TFDP2, TFDP3, TFE3, TFEB, TFEC, TGIF1, TGIF2, TGIF2LX, TGIF2LY, THAP1, THAP10, THAP11, THAP12, THAP2, THAP3, THAP4, THAP5, THAP6, THAP7, THAP8, THAP9, THRA, THRB, TLX1, TLX2, TLX3, TMF1, TOX, TOX2, TOX3, TOX4, TP53, TP63, TP73, TPRX1, TRERF1, TRPS1, TSC22D1, TSC22D2, TSC22D3, TSC22D4, TSHZ1, TSHZ2, TSHZ3, TTF1, TUB, TULP1, TULP2, TULP3, TULP4, TWIST1, TWIST2, UBP1, UBTF, UNCX, USF1, USF2, USF3, VAX1, VAX2, VDR, VENTX, VEZF1, VSX1, VSX2, WDHD1, WIZ, WT1, XBP1, YBX1, YBX2, YBX3, YEATS4, YY1, YY2, ZBED1, ZBED2, ZBED3, ZBED4, ZBED6, ZBTB1, ZBTB11, ZBTB12, ZBTB14, ZBTB16, ZBTB17, ZBTB18, ZBTB2, ZBTB20, ZBTB21, ZBTB24, ZBTB25, ZBTB26, ZBTB3, ZBTB32, ZBTB34, ZBTB35, ZBTB37, ZBTB38, ZBTB39, ZBTB4, ZBTB40, ZBTB41, ZBTB42, ZBTB43, ZBTB44, ZBTB45, ZBTB47, ZBTB48, ZBTB49, ZBTB6, ZBTB7A, ZBTB7B, ZBTB7C, ZBTB8A, ZBTB8B, ZEB1, ZEB2, ZFAT, ZFHX2, ZFHX3, ZFHX4, ZFP1, ZFP14, ZFP2, ZFP28, ZFP3, ZFP30, ZFP36L1, ZFP36L2, ZFP37, ZFP41, ZFP42, ZFP57, ZFP62, ZFP64, ZFP69, ZFP69B, ZFP82, ZFP90, ZFP91, ZFP92, ZFPM1, ZFX, ZFY, ZGLP1, ZHX1, ZHX2, ZHX3, ZIC1, ZIC2, ZIC3, ZIC4, ZIC5, ZIK1, ZIM2, ZIM3, ZKSCAN1, ZKSCAN2, ZKSCAN3, ZKSCAN4, ZKSCAN5, ZKSCAN7, ZKSCAN8, ZMIZ1, ZMIZ2, ZNF10, ZNF100, ZNF101, ZNF107, ZNF112, ZNF114, ZNF117, ZNF12, ZNF121, ZNF124, ZNF132, ZNF133, ZNF134, ZNF135, ZNF136, ZNF138, ZNF14, ZNF140, ZNF141, ZNF142, ZNF143, ZNF146, ZNF148, ZNF154, ZNF155, ZNF157, ZNF16, ZNF160, ZNF165, ZNF169, ZNF17, ZNF174, ZNF175, ZNF177, ZNF18, ZNF180, ZNF181, ZNF182, ZNF184, ZNF189, ZNF19, ZNF195, ZNF197, ZNF2, ZNF20, ZNF200, ZNF202, ZNF205, ZNF208, ZNF211, ZNF212, ZNF213, ZNF214, ZNF215, ZNF217, ZNF219, ZNF22, ZNF221, ZNF222, ZNF223, ZNF224, ZNF225, ZNF226, ZNF227, ZNF229, ZNF23, ZNF230, ZNF232, ZNF233, ZNF234, ZNF235, ZNF236, ZNF239, ZNF24, ZNF248, ZNF25, ZNF250, ZNF251, ZNF253, ZNF254, ZNF256, ZNF257, ZNF26, ZNF260, ZNF263, ZNF264, ZNF266, ZNF267, ZNF268, ZNF273, ZNF274, ZNF275, ZNF276, ZNF28, ZNF281, ZNF282, ZNF283, ZNF284, ZNF285, ZNF286A, ZNF287, ZNF292, ZNF296, ZNF3, ZNF30, ZNF300, ZNF302, ZNF304, ZNF311, ZNF317, ZNF319, ZNF32, ZNF320, ZNF322, ZNF324, ZNF324B, ZNF329, ZNF331, ZNF333, ZNF334, ZNF335, ZNF337, ZNF33A, ZNF33B, ZNF34, ZNF341, ZNF343, ZNF345, ZNF347, ZNF35, ZNF350, ZNF354A, ZNF354B, ZNF354C, ZNF358, ZNF362, ZNF366, ZNF367, ZNF37A, ZNF382, ZNF383, ZNF384, ZNF391, ZNF394, ZNF396, ZNF397, ZNF398, ZNF404, ZNF407, ZNF408, ZNF41, ZNF410, ZNF415, ZNF416, ZNF417, ZNF418, ZNF419, ZNF420, ZNF423, ZNF425, ZNF426, ZNF429, ZNF43, ZNF430, ZNF431, ZNF432, ZNF433, ZNF436, ZNF439, ZNF44, ZNF440, ZNF441, ZNF442, ZNF443, ZNF444, ZNF445, ZNF446, ZNF449, ZNF45, ZNF454, ZNF460, ZNF461, ZNF467, ZNF468, ZNF469, ZNF470, ZNF471, ZNF473, ZNF479, ZNF48, ZNF480, ZNF483, ZNF484, ZNF485, ZNF486, ZNF488, ZNF490, ZNF491, ZNF492, ZNF493, ZNF496, ZNF497, ZNF500, ZNF501, ZNF502, ZNF506, ZNF507, ZNF510, ZNF512, ZNF512B, ZNF513, ZNF514, ZNF516, ZNF517, ZNF519, ZNF521, ZNF524, ZNF526, ZNF527, ZNF528, ZNF529, ZNF530, ZNF532, ZNF534, ZNF536, ZNF540, ZNF541, ZNF543, ZNF544, ZNF546, ZNF547, ZNF548, ZNF549, ZNF550, ZNF551, ZNF552, ZNF554, ZNF555, ZNF556, ZNF557, ZNF558, ZNF559, ZNF559-ZNF177, ZNF560, ZNF561, ZNF562, ZNF563, ZNF564, ZNF565, ZNF566, ZNF567, ZNF568, ZNF569, ZNF57, ZNF570, ZNF571, ZNF572, ZNF573, ZNF574, ZNF575, ZNF576, ZNF577, ZNF578, ZNF579, ZNF580, ZNF581, ZNF582, ZNF583, ZNF584, ZNF585A, ZNF585B, ZNF586, ZNF587, ZNF587B, ZNF589, ZNF594, ZNF595, ZNF596, ZNF597, ZNF599, ZNF600, ZNF605, ZNF606, ZNF607, ZNF610, ZNF611, ZNF613, ZNF614, ZNF615, ZNF616, ZNF618, ZNF619, ZNF620, ZNF621, ZNF623, ZNF624, ZNF625, ZNF626, ZNF627, ZNF628, ZNF629, ZNF630, ZNF639, ZNF641, ZNF646, ZNF648, ZNF649, ZNF652, ZNF653, ZNF654, ZNF655, ZNF658, ZNF660, ZNF662, ZNF664, ZNF665, ZNF667, ZNF668, ZNF669, ZNF670, ZNF671, ZNF672, ZNF674, ZNF675, ZNF676, ZNF677, ZNF678, ZNF679, ZNF680, ZNF681, ZNF682, ZNF683, ZNF684, ZNF687, ZNF688, ZNF689, ZNF69, ZNF691, ZNF692, ZNF695, ZNF696, ZNF697, ZNF699, ZNF7, ZNF70, ZNF700, ZNF701, ZNF705A, ZNF705B, ZNF705D, ZNF705G, ZNF707, ZNF708, ZNF709, ZNF71, ZNF710, ZNF711, ZNF713, ZNF714, ZNF716, ZNF717, ZNF721, ZNF726, ZNF727, ZNF728, ZNF729, ZNF730, ZNF732, ZNF736, ZNF737, ZNF74, ZNF740, ZNF746, ZNF747, ZNF749, ZNF75A, ZNF75D, ZNF76, ZNF763, ZNF764, ZNF765, ZNF766, ZNF768, ZNF77, ZNF770, ZNF771, ZNF772, ZNF773, ZNF774, ZNF775, ZNF776, ZNF777, ZNF778, ZNF780A, ZNF780B, ZNF782, ZNF783, ZNF784, ZNF785, ZNF786, ZNF787, ZNF789, ZNF79, ZNF790, ZNF791, ZNF792, ZNF793, ZNF799, ZNF8, ZNF80, ZNF800, ZNF805, ZNF808, ZNF81, ZNF813, ZNF814, ZNF816, ZNF823, ZNF827, ZNF829, ZNF83, ZNF831, ZNF835, ZNF836, ZNF837, ZNF84, ZNF841, ZNF844, ZNF845, ZNF846, ZNF85, ZNF850, ZNF852, ZNF853, ZNF860, ZNF865, ZNF875, ZNF878, ZNF879, ZNF880, ZNF891, ZNF90, ZNF91, ZNF92, ZNF93, ZNF98, ZNF99, ZSCAN1, ZSCAN10, ZSCAN12, ZSCAN16, ZSCAN18, ZSCAN2, ZSCAN20, ZSCAN21, ZSCAN22, ZSCAN23, ZSCAN25, ZSCAN29, ZSCAN30, ZSCAN31, ZSCAN32, ZSCAN4, ZSCAN5A, ZSCAN5B, ZSCAN9, ZXDA, ZXDB, ZXDC, ZZZ3
